Paper: PMC7010613
Source: Rummagene, which extracts columns of genes from supplementary tables. Genes are given as human symbols even where the study used another organism, and not in the table's order.

Column: 10096_2019_3732_MOESM1_ESM.docx-0-Gene
Caption: From a total population of 8**1**  (DOCX 50.4 kb)
Genes (6): NOD2, TIRAP, TLR1, TLR10, TLR2, TLR6
